Paper: PMC8586743
Gene lists read by software from the paper's tables and supplementary files (Rummagene). Names were converted to human gene symbols, whatever the organism studied; row order is not kept.

Column: mmc1.xlsx-Sign_downregulated_genes_Enza-gene
Genes (869): AAK1, ABAT, ABCC1, ABCC11, ABCC4, ABHD11, ABHD17C, ABHD3, ACAA1, ACAD8, ACADL, ACADSB, ACAT2, ACBD3, ACOT4, ACOT9, ACSL3, ACSM1, ADAM9, ADAP2, ADD3, ADH1B, ADH1C, ADH5, ADH6, ADH7, ADRA2A, ADRB1, AEN, AFF3, AGAP2, AGR2, AGT, AGTRAP, AHNAK, AHR, AKAP5, ALDH1A1, ALDH1A3, ALG8, ALOX12B, ALPK2, AMACR, ANKRD29, ANO7, ANPEP, ANXA2, ANXA4, ANXA5, AP2S1, APOD, AQP4, ARAP2, ARF4, ARFIP2, ARHGAP28, ARL4C, ARMCX3, ARPC3, ARRDC1, ARSA, ASRGL1, ATAD2, ATAD3B, ATF3, ATG101, ATP1A2, ATP6V0A2, ATP6V0B, ATP7B, ATP8B1, ATRNL1, AURKA, B2M, B3GAT1, B3GNT2, B4GALT1, BANK1, BCL2L1, BCL2L2-PABPN1, BCL3, BCL6, BDH1, BEND4, BEST3, BEX5, BLVRA, BLVRB, BMP6, BMPR1B, BRI3BP, BSCL2, BTG3, C11orf24, C17orf107, C1orf116, C1orf21, C1orf210, C1orf226, C2orf72, C9orf152, CADM2, CALU, CAMKK2, CAP1, CAPN9, CAPZB, CASK, CASP7, CBLL1, CC2D1B, CCDC136, CCDC141, CCDC152, CCDC160, CCDC47, CCDC71L, CCDC9, CCDC9B, CCK, CCNP, CCSER2, CD36, CD40, CD63, CDC14A, CDC14B, CDH15, CDKN1A, CDR2, CDYL2, CEACAM20, CEBPD, CENPX, CETN2, CFAP69, CGN, CHAC2, CHKA, CHPF2, CHRD, CHRM3, CHRNA2, CHST15, CIB1, CIMAP2, CLDN12, CLDN8, CLINT1, CLPSL2, CLSPN, CLU, CMTM3, CNTNAP2, COBL, COG2, COL26A1, COPA, COPB2, COPG1, COQ10B, CORO1B, COX18, CPVL, CRACR2A, CRB3, CREB3, CREB3L1, CSF1, CSGALNACT2, CSRNP1, CTNNA2, CTSL, CTTN, CUX2, CXCL13, CYB561, CYB561D2, CYB5A, CYB5B, CYP2U1, CYP51A1, CYSTM1, DAGLA, DBI, DCAF6, DCLRE1A, DCN, DDB2, DDR2, DDTL, DEGS1, DEPDC1, DGKB, DHCR24, DHRS7, DIO2, DISC1, DISP2, DLX1, DLX2, DNAJC10, DNAJC3, DNASE2B, DNM1L, DOCK11, DOCK4, DOCK8, DOLK, DPAGT1, DQX1, DSC1, DUSP10, DXO, E2F1, EAF2, EBP, ECI2, EDEM2, EDEM3, EEF2K, EFCAB12, EIF2AK4, EIF2B2, EIF3I, ELL2, ELL3, ELOVL1, ELOVL2, ELOVL5, ELOVL7, EMC7, EML1, EMP1, EMP2, ENDOD1, ENPP1, ENTPD6, ENTPD7, ENTREP1, EPHA2, ERCC6L, ERLEC1, ERN1, ERP44, ERRFI1, ETS2, EZR, F2RL1, F2RL3, F3, FADS1, FAM107B, FAM114A1, FAM169A, FAM174B, FAM177B, FAM222A, FAM237B, FAM3C, FBLIM1, FBXO6, FDFT1, FEN1, FGD4, FGF22, FKBP11, FKBP5, FLG2, FLNC, FLOT1, FMOD, FNBP1, FNIP2, FOSB, FOSL2, FST, FUT4, FXYD3, FYB2, FYRD1, FZD5, GABRG1, GADD45B, GALE, GALNT11, GALNT3, GALNT7, GALNTL6, GCM1, GCNT1, GCNT2, GCSAML, GDAP1, GDF15, GFPT1, GHR, GJA1, GLA, GLB1L2, GLMP, GLRX2, GLUD1, GLUL, GMDS, GMPPA, GMPPB, GNAI3, GNE, GNG5, GNMT, GNPNAT1, GOLGA3, GOLGA5, GOLM2, GORASP1, GORASP2, GP2, GPCPD1, GPT2, GREB1, GRHL3, GSR, GSTM3, GUCD1, H1-2, H1-4, H1-5, H2AC8, H2BC21, H2BC9, HACD3, HEBP2, HES1, HES2, HEY2, HIF1A, HIPK2, HM13, HMGCR, HMGCS1, HMGXB3, HMOX2, HOMER2, HPGD, HSD17B11, HSH2D, HSPB8, IDI1, IER3, IFI44, IFNAR1, IFT22, IGBP1, IGFBP3, IKBIP, IL1R1, IL20RA, IL6R, ILF2, INPP4B, IQGAP2, IRS1, IRX3, IRX5, ISG15, ISG20, ITGB5, ITPRIP, JAM3, JTB, KCNB1, KCNK1, KCNK6, KCNMA1, KCTD9, KDELR2, KDELR3, KIAA0232, KIF26B, KIF4A, KIRREL3, KLF15, KLF3, KLF4, KLF6, KLF7, KLF9, KLHDC8B, KLK15, KLK2, KLK4, KREMEN1, KRT15, KRT16, KRT18, KRT72, KRT73, L3MBTL3, LAMA1, LAMA5, LAMC1, LAT2, LATS2, LITAF, LMAN1, LMF1, LMNA, LMO7, LONRF2, LOX, LPAR3, LPCAT1, LPGAT1, LRIG1, LRMDA, LRRC1, LRRC59, LRRFIP2, LRRK1, LSM10, MAF, MAGED2, MAGEF1, MAGEH1, MALT1, MANF, MAOA, MAOB, MAP1B, MAP7D1, MAPK10, MAPK6, MARVELD3, MBOAT2, MBP, MCCC2, MCTP2, MED10, MED8, MFHAS1, MFSD2A, MICAL1, MINAR1, MISP, MLPH, MME, MOGAT2, MON1B, MORC4, MPC2, MPHOSPH9, MRFAP1, MRPS15, MSMB, MSMO1, MTMR2, MTRFR, MTX1, MVK, MYADM, MYBL1, MYDGF, MYL12A, MYO5C, NAAA, NAGA, NANS, NAT1, NCAPD3, NDUFAF3, NEBL, NEDD4L, NEDD9, NEK3, NEK4, NELFE, NEURL1, NFATC4, NFIB, NFKBIA, NIBAN1, NIPA1, NIPA2, NNMT, NOD2, NOSTRIN, NPC1, NR4A1, NTMT1, NUDT10, NUDT9, NUFIP1, OAS1, ODC1, OR4M1, OR4N2, ORM1, ORM2, ORMDL2, OTUD7B, P2RX5, P3H1, PABPC1L2A, PABPC1L2B, PAK1IP1, PANX3, PAPPA2, PARM1, PARP14, PCDH1, PCF11, PCGF5, PCTP, PCYT2, PDE4B, PDHX, PDIA3, PDIA4, PDIA5, PDIA6, PDXDC1, PDZRN3, PELI3, PERP, PEX39, PFKFB2, PGAP6, PGC, PHF8, PHGR1, PHOSPHO1, PHTF1, PI15, PIAS1, PICALM, PICK1, PIK3AP1, PIP, PIP4K2A, PKP2, PLB1, PLEKHA6, PLEKHF1, PLPP1, PLPP5, PLPP6, PLXNB2, PM20D2, PMAIP1, PMEPA1, PMM2, PNKD, PNLIPRP3, PNMA1, POLR3E, PPFIBP2, PPIB, PPM1A, PPP1CB, PPP1R11, PPP2R2C, PRAG1, PRDM1, PRDX4, PRKAA2, PRKCH, PROSER2, PRR15, PRR15L, PRRG4, PRUNE2, PSMB4, PSMB5, PSMD11, PTPMT1, PTPRJ, PWWP3B, PXDC1, PXDN, PYGB, RAB13, RAB1A, RAB29, RAB3B, RAB3IP, RABAC1, RALGPS2, RASSF3, RASSF6, RBBP7, RBM47, RDH16, RDX, RER1, RET, REXO5, RFC3, RFK, RFPL2, RGPD3, RGS9, RHBDF1, RHNO1, RHOBTB1, RHOBTB3, RHOU, RIMOC1, RIN2, RIPPLY3, RNF103, RNF157, RNF19B, ROCK2, RPN1, RPS6KB2, RRAS, RRBP1, RREB1, RRM2, RTCA, RTN4RL2, RUNX1, S100A11, S100P, SACK1F, SAR1A, SAR1B, SARAF, SAT1, SAT2, SC5D, SDCBP, SEC13, SEC24A, SEC24D, SEC61A1, SELENOM, SELENOP, SELENOS, SEMA6D, SEPHS2, SERF2, SERINC5, SERP1, SERPINA1, SETD3, SFXN1, SGK3, SGPP1, SH3BGRL, SH3RF2, SHCBP1, SHROOM1, SHROOM3, SIPA1L2, SIRPA, SLC10A7, SLC11A1, SLC13A3, SLC15A2, SLC16A13, SLC17A5, SLC19A2, SLC22A31, SLC25A33, SLC26A2, SLC26A3, SLC2A10, SLC2A12, SLC2A3, SLC30A5, SLC30A7, SLC35A2, SLC35B1, SLC35F2, SLC35F6, SLC37A1, SLC37A3, SLC38A4, SLC39A7, SLC39A8, SLC41A1, SLC43A1, SLC44A4, SLC45A3, SLC50A1, SLC66A1, SLC9A2, SLC9A4, SLC9D1, SLCO1B3, SLCO2A1, SMIM10L2B, SMIM28, SMOX, SMPD2, SNAI2, SNAP23, SNRPA1, SNX25, SOAT1, SOCS2, SORD, SPART, SPATA18, SPATS2L, SPCS2, SPDEF, SPECC1, SPIRE1, SPOCK1, SPTSSB, SRA1, SRD5A3, SRPRA, SSR1, SSR3, SSR4, ST3GAL4, ST6GALNAC1, STAP1, STARD10, STEAP1, STK39, STOM, STOML2, STRADB, STT3A, STX18, SULT1C2, SULT2B1, SURF4, SUSD2, SYAP1, SYCE1L, SYNGR2, SYT4, TACC2, TADA3, TAF13, TAF5, TANC1, TAOK3, TBC1D1, TBC1D4, TBL2, TBPL1, TBX2, TBXAS1, TCIM, TCTA, TCTN2, TDRD7, TENM1, TENM4, TENT5C, TET2, TEX2, TFEB, TFF3, TFPT, TGFB2, TGFB3, THSD7A, THYN1, TINCR, TIPARP, TJP2, TK2, TLE4, TM9SF2, TMBIM1, TMCC3, TMED10, TMED2, TMED3, TMED9, TMEFF2, TMEM100, TMEM107, TMEM11, TMEM120A, TMEM125, TMEM184A, TMEM208, TMEM256, TMEM41B, TMEM62, TMEM63A, TMEM98, TMPRSS11E, TMPRSS2, TMT1A, TMTC1, TNFAIP3, TNFAIP8, TNFRSF10A, TNFRSF1A, TNFSF9, TNS3, TPD52, TPM1, TPM4, TRANK1, TRIL, TRIM36, TRIM43, TRIM47, TRIM49B, TRPM4, TSC22D1, TSKU, TSPAN1, TSPAN13, TSPAN33, TSPAN8, TTC39A, TTC7A, TTLL4, TUBB2A, TUBB2B, TUBB4A, TUT7, TXNDC11, TXNDC16, TXNDC5, UAP1, UBE2C, UBE2L3, UFD1, UGDH, UGT2B11, UGT2B28, UGT2B4, UNC5C, URI1, USB1, USP32, USP54, UST, VDAC1, VPS26B, VWF, WIPI1, WNT7B, WSB2, WTIP, WWC1, XBP1, XPNPEP1, YIF1A, YIPF1, YKT6, ZBTB10, ZBTB16, ZCCHC2, ZDHHC16, ZFP36, ZFX, ZNF350, ZNF560, ZNF608, ZNF613, ZNF652, ZNF689, ZNF697, ZSCAN12, ZSCAN5A

Column: mmc1.xlsx-Sign_downregulated_genes_Enza-external_gene_name
Genes (874): AAK1, ABAT, ABCC1, ABCC11, ABCC4, ABHD11, ABHD17C, ABHD3, ACAA1, ACAD8, ACADL, ACADSB, ACAT2, ACBD3, ACOT4, ACOT9, ACSL3, ACSM1, ADAM9, ADAP2, ADD3, ADH1B, ADH1C, ADH5, ADH6, ADH7, ADRA2A, ADRB1, AEN, AFF3, AGAP2, AGR2, AGT, AGTRAP, AHNAK, AHR, AKAP5, ALDH1A1, ALDH1A3, ALG8, ALOX12B, ALPK2, AMACR, ANKRD29, ANO7, ANPEP, ANXA2, ANXA4, ANXA5, AP2S1, APOD, AQP4, ARAP2, ARF4, ARFIP2, ARHGAP28, ARL4C, ARMCX3, ARPC3, ARRDC1, ARSA, ASB3, ASRGL1, ATAD2, ATAD3B, ATF3, ATG101, ATP1A2, ATP6V0A2, ATP6V0B, ATP7B, ATP8B1, ATRNL1, AURKA, B2M, B3GAT1, B3GNT2, B4GALT1, BANK1, BCL2L1, BCL2L2-PABPN1, BCL3, BCL6, BDH1, BEND4, BEST3, BEX5, BLVRA, BLVRB, BMP6, BMPR1B, BRI3BP, BSCL2, BTG3, C11orf24, C17orf107, C1orf116, C1orf21, C1orf210, C1orf226, C2orf72, C9orf152, CADM2, CALU, CAMKK2, CAP1, CAPN9, CAPZB, CASK, CASP7, CBLL1, CC2D1B, CCDC136, CCDC141, CCDC152, CCDC160, CCDC47, CCDC71L, CCDC9, CCDC9B, CCK, CCNP, CCSER2, CD36, CD40, CD63, CDC14A, CDC14B, CDH15, CDKN1A, CDR2, CDYL2, CEACAM20, CEBPD, CENPX, CETN2, CFAP69, CGN, CHAC2, CHKA, CHN2, CHPF2, CHRD, CHRM3, CHRNA2, CHST15, CIB1, CIMAP2, CLDN12, CLDN8, CLINT1, CLPSL2, CLSPN, CLU, CMTM3, CNTNAP2, COBL, COG2, COL26A1, COPA, COPB2, COPG1, COQ10B, CORO1B, COX18, CPVL, CRACR2A, CRB3, CREB3, CREB3L1, CSF1, CSGALNACT2, CSRNP1, CTNNA2, CTSL, CTTN, CUX2, CXCL13, CYB561, CYB561D2, CYB5A, CYB5B, CYP2U1, CYP51A1, CYSTM1, DAGLA, DBI, DCAF6, DCLRE1A, DCN, DDB2, DDR2, DDTL, DEGS1, DEPDC1, DGKB, DHCR24, DHRS7, DIO2, DISC1, DISP2, DLX1, DLX2, DNAJC10, DNAJC3, DNASE2B, DNM1L, DOCK11, DOCK4, DOCK8, DOLK, DPAGT1, DQX1, DSC1, DUSP10, DXO, E2F1, EAF2, EBP, ECI2, EDEM2, EDEM3, EEF2K, EFCAB12, EIF2AK4, EIF2B2, EIF3I, ELL2, ELL3, ELOVL1, ELOVL2, ELOVL5, ELOVL7, EMC7, EML1, EMP1, EMP2, ENDOD1, ENPP1, ENTPD6, ENTPD7, ENTREP1, EPHA2, ERCC6L, ERLEC1, ERN1, ERP44, ERRFI1, ETS2, EZR, F2RL1, F2RL3, F3, FADS1, FAM107B, FAM114A1, FAM169A, FAM174B, FAM177B, FAM222A, FAM237B, FAM3C, FBLIM1, FBXO6, FDFT1, FEN1, FGD4, FGF22, FKBP11, FKBP5, FLG2, FLNC, FLOT1, FMOD, FNBP1, FNIP2, FOSB, FOSL2, FST, FUT4, FXYD3, FYB2, FYRD1, FZD5, GABRG1, GADD45B, GALE, GALNT11, GALNT3, GALNT7, GALNTL6, GCM1, GCNT1, GCNT2, GCSAML, GDAP1, GDF15, GFPT1, GHR, GJA1, GLA, GLB1L2, GLMP, GLRX2, GLUD1, GLUL, GMDS, GMPPA, GMPPB, GNAI3, GNE, GNG5, GNMT, GNPNAT1, GOLGA3, GOLGA5, GOLM2, GORASP1, GORASP2, GP2, GPCPD1, GPT2, GREB1, GRHL3, GSR, GSTM3, GUCD1, H1-2, H1-4, H1-5, H2AC18, H2AC8, H2BC21, H2BC9, HACD3, HEBP2, HES1, HES2, HEY2, HIF1A, HIPK2, HM13, HMGCR, HMGCS1, HMGXB3, HMOX2, HOMER2, HPGD, HSD17B11, HSH2D, HSPB8, IDI1, IER3, IFI44, IFNAR1, IFT22, IGBP1, IGFBP3, IKBIP, IL1R1, IL20RA, IL6R, ILF2, INPP4B, IQGAP2, IRS1, IRX3, IRX5, ISG15, ISG20, ITGB5, ITPRIP, JAM3, JTB, KCNB1, KCNK1, KCNK6, KCNMA1, KCTD9, KDELR2, KDELR3, KIAA0232, KIF26B, KIF4A, KIRREL3, KLF15, KLF3, KLF4, KLF6, KLF7, KLF9, KLHDC8B, KLK15, KLK2, KLK4, KREMEN1, KRT15, KRT16, KRT18, KRT72, KRT73, L3MBTL3, LAMA1, LAMA5, LAMC1, LAT2, LATS2, LITAF, LMAN1, LMF1, LMNA, LMO7, LONRF2, LOX, LPAR3, LPCAT1, LPGAT1, LRIG1, LRMDA, LRRC1, LRRC59, LRRFIP2, LRRK1, LSM10, MAF, MAGED2, MAGEF1, MAGEH1, MALT1, MANF, MAOA, MAOB, MAP1B, MAP7D1, MAPK10, MAPK6, MARVELD3, MBOAT2, MBP, MCCC2, MCTP2, MED10, MED8, MFHAS1, MFSD2A, MICAL1, MINAR1, MISP, MLPH, MME, MOGAT2, MON1B, MORC4, MPC2, MPHOSPH9, MRFAP1, MRPS15, MSMB, MSMO1, MTMR2, MTRFR, MTX1, MVK, MYADM, MYBL1, MYDGF, MYL12A, MYO5C, NAAA, NAGA, NANS, NAT1, NBL1, NCAPD3, NDUFAF3, NEBL, NEDD4L, NEDD9, NEK3, NEK4, NELFE, NEURL1, NFATC4, NFIB, NFKBIA, NIBAN1, NIPA1, NIPA2, NNMT, NOD2, NOSTRIN, NPC1, NR4A1, NTMT1, NUDT10, NUDT9, NUFIP1, OAS1, ODC1, OR4M1, OR4N2, ORM1, ORM2, ORMDL2, OTUD7B, P2RX5, P3H1, PABPC1L2A, PABPC1L2B, PAK1IP1, PANX3, PAPPA2, PARM1, PARP14, PCDH1, PCF11, PCGF5, PCTP, PCYT2, PDE4B, PDHX, PDIA3, PDIA4, PDIA5, PDIA6, PDXDC1, PDZRN3, PELI3, PERP, PEX39, PFKFB2, PGAP6, PGC, PHF8, PHGR1, PHOSPHO1, PHTF1, PI15, PIAS1, PICALM, PICK1, PIK3AP1, PIP, PIP4K2A, PKP2, PLB1, PLEKHA6, PLEKHF1, PLPP1, PLPP5, PLPP6, PLXNB2, PM20D2, PMAIP1, PMEPA1, PMM2, PNKD, PNLIPRP3, PNMA1, POLR3E, PPFIBP2, PPIB, PPM1A, PPP1CB, PPP1R11, PPP2R2C, PRAG1, PRDM1, PRDX4, PRKAA2, PRKCH, PROSER2, PRR15, PRR15L, PRRG4, PRUNE2, PSMB4, PSMB5, PSMD11, PTPMT1, PTPRJ, PWWP3B, PXDC1, PXDN, PYGB, RAB13, RAB1A, RAB29, RAB3B, RAB3IP, RABAC1, RALGPS2, RASSF3, RASSF6, RBBP7, RBM47, RDH16, RDX, RER1, RET, REXO5, RFC3, RFK, RFLNA, RFPL2, RGPD3, RGS9, RHBDF1, RHNO1, RHOBTB1, RHOBTB3, RHOU, RIMOC1, RIN2, RIPPLY3, RNF103, RNF157, RNF19B, ROCK2, RPN1, RPS6KB2, RRAS, RRBP1, RREB1, RRM2, RTCA, RTN4RL2, RUNX1, S100A11, S100P, SACK1F, SAR1A, SAR1B, SARAF, SAT1, SAT2, SC5D, SDCBP, SEC13, SEC24A, SEC24D, SEC61A1, SELENOM, SELENOP, SELENOS, SEMA6D, SEPHS2, SERF2, SERINC5, SERP1, SERPINA1, SETD3, SFXN1, SGK3, SGPP1, SH3BGRL, SH3RF2, SHCBP1, SHROOM1, SHROOM3, SIPA1L2, SIRPA, SLC10A7, SLC11A1, SLC13A3, SLC15A2, SLC16A13, SLC17A5, SLC19A2, SLC22A31, SLC25A33, SLC26A2, SLC26A3, SLC2A10, SLC2A12, SLC2A3, SLC30A5, SLC30A7, SLC35A2, SLC35B1, SLC35F2, SLC35F6, SLC37A1, SLC37A3, SLC38A4, SLC39A7, SLC39A8, SLC41A1, SLC43A1, SLC44A4, SLC45A3, SLC50A1, SLC66A1, SLC9A2, SLC9A4, SLC9D1, SLCO1B3, SLCO2A1, SMIM10L2B, SMIM28, SMOX, SMPD2, SNAI2, SNAP23, SNRPA1, SNX25, SOAT1, SOCS2, SORD, SPART, SPATA18, SPATS2L, SPCS2, SPDEF, SPECC1, SPIRE1, SPOCK1, SPTSSB, SRA1, SRD5A3, SRPRA, SSR1, SSR3, SSR4, ST3GAL4, ST6GALNAC1, STAP1, STARD10, STEAP1, STK39, STOM, STOML2, STRADB, STT3A, STX18, SULT1C2, SULT2B1, SURF4, SUSD2, SYAP1, SYCE1L, SYNGR2, SYT4, TACC2, TADA3, TAF13, TAF5, TANC1, TAOK3, TBC1D1, TBC1D4, TBL2, TBPL1, TBX2, TBXAS1, TCIM, TCTA, TCTN2, TDRD7, TENM1, TENM4, TENT5C, TET2, TEX2, TFEB, TFF3, TFPT, TGFB2, TGFB3, THSD7A, THYN1, TINCR, TIPARP, TJP2, TK2, TLE4, TM9SF2, TMBIM1, TMCC3, TMED10, TMED2, TMED3, TMED9, TMEFF2, TMEM100, TMEM107, TMEM11, TMEM120A, TMEM125, TMEM184A, TMEM208, TMEM256, TMEM41B, TMEM62, TMEM63A, TMEM98, TMPRSS11E, TMPRSS2, TMT1A, TMTC1, TNFAIP3, TNFAIP8, TNFRSF10A, TNFRSF1A, TNFSF9, TNS3, TPD52, TPM1, TPM4, TRANK1, TRIL, TRIM36, TRIM43, TRIM47, TRIM49B, TRPM4, TSC22D1, TSKU, TSPAN1, TSPAN13, TSPAN33, TSPAN8, TTC39A, TTC7A, TTLL4, TUBB2A, TUBB2B, TUBB4A, TUT7, TXNDC11, TXNDC16, TXNDC5, UAP1, UBE2C, UBE2L3, UFD1, UGDH, UGT2B11, UGT2B28, UGT2B4, UNC5C, URI1, USB1, USP32, USP54, UST, VDAC1, VPS26B, VWF, WIPI1, WNT7B, WSB2, WTIP, WWC1, XBP1, XPNPEP1, YIF1A, YIPF1, YKT6, ZBTB10, ZBTB16, ZCCHC2, ZDHHC16, ZFP36, ZFX, ZNF350, ZNF560, ZNF608, ZNF613, ZNF652, ZNF689, ZNF697, ZSCAN12, ZSCAN5A

Column: mmc1.xlsx-Sign_upregulated_genes_Enza-gene
Genes (743): ABCB11, ABCC5, ABCC9, ABCG1, ABI2, ABTB1, ACACB, ACAD10, ACCS, ACER2, ACOXL, ACSF3, ACTR3B, ACTRT3, ACVR1, ACVR1C, ACYP2, ADAM22, ADAMTS13, ADAMTS3, ADAMTS5, ADAMTSL3, ADARB1, ADAT2, ADCY1, ADCY2, ADGRA3, ADGRB3, ADGRE2, ADGRL2, ADGRV1, ADSS1, AFAP1L2, AGO3, AIDA, AIG1, AJUBA, AK5, AMIGO2, AMTN, AMY2B, ANGEL1, ANK2, ANKMY1, AR, ARHGAP18, ARHGAP24, ARHGAP40, ARHGEF10, ARHGEF28, ARHGEF9, ARRDC4, ASCL1, ASZ1, ATOH1, ATP11A, ATP1B1, ATP8A1, ATP8A2, B3GALT5, BACE1, BAMBI, BASP1, BBS2, BCAM, BCHE, BCKDHB, BCL11B, BICD1, BLOC1S6, BMERB1, BMF, BRAF, BRINP3, BRWD3, BTBD19, C10orf143, C14orf132, C14orf93, C17orf113, C1QTNF3, C1QTNF6, C1QTNF9B, C2orf15, C2orf42, C2orf81, C2orf92, CA10, CA3, CABLES1, CACNA1D, CACNA2D1, CADM1, CALCOCO1, CALD1, CAMK2B, CAPN5, CARD8, CBLB, CBX7, CC2D2A, CCDC171, CCDC180, CCDC183, CCDC28B, CCDC83, CCN3, CCNG2, CD226, CDH7, CDIN1, CDK18, CDK19, CDON, CEBPG, CEP126, CEP162, CFAP263, CFAP300, CFAP91, CFD, CHAC1, CHD5, CHST1, CLEC2D, CLEC3B, CLIC5, CLMN, CLSTN2, CLUL1, CNTNAP3, CNTNAP3C, COL27A1, COL4A5, COL9A2, COLEC12, COQ8A, COXFA4L3, CPEB4, CPNE7, CPS1, CREB5, CREBZF, CRIM1, CRY1, CSAD, CSMD1, CSN1S1, CTNNBIP1, CTSF, CTSH, CUL4B, CXXC4, CYB5R5, CYFIP2, CYP2J2, CYP4X1, CYP7B1, DAAM1, DACH1, DACH2, DACT3, DCBLD2, DDC, DEAF1, DENND5B, DEPTOR, DET1, DGLUCY, DHRS9, DHX40, DIAPH2, DIRAS2, DISP3, DIXDC1, DKK2, DMD, DNAH5, DNAH6, DNAH8, DOCK10, DOK6, DPP4, DPY19L1, DPY19L2, DRC8, DSC2, DSC3, DSEL, DTD1, DTNA, DTNB, DUXA, EDARADD, EDRF1, EEFSEC, EEPD1, EFNA5, EFNB2, EFNB3, ELAPOR1, ELFN2, ELK3, EML4, EML5, EML6, ENC1, ENOSF1, ENOX1, ENPP5, ENTPD1, ENTPD5, EPB41L4A, EPHA4, EPHA5, EPHB6, EPS8, ERBB4, ERCC6, ERG, ERMP1, ESYT3, ETFB, ETV1, EVL, EYA2, FABP5, FAM117B, FAM161A, FAM171B, FAM184A, FAM216A, FAM227A, FAM229A, FAM234B, FAM241A, FAM47E, FAM78B, FANCL, FAT4, FBN2, FBXL17, FBXL7, FDCSP, FER, FER1L6, FGFR2, FOXN3, FREM1, FRMD3, FRMD6, FRMPD3, FSD1, FSIP2, FSTL3, FUT8, GAB1, GABPB2, GAREM1, GARNL3, GATA2, GBE1, GDNF, GGT7, GLCCI1, GLCE, GLI3, GNG13, GNPTAB, GOLGA8A, GOLGA8B, GOLIM4, GPC3, GPC6, GPR160, GPR173, GPR63, GRAMD2B, GRB10, GRB14, GREB1L, GRIA3, GRIK2, GRIN3A, GTF2IRD2, GUCY1A2, GUF1, GXYLT2, HADH, HAGHL, HEBP1, HEPACAM2, HERC5, HEXD, HLF, HMGCLL1, HOXD4, HPSE, HSPBAP1, ID2, IFT80, IGFBP2, IGFBP5, IGIP, IGSF3, IL17RD, IL1RAP, IMMP2L, ING4, INPP4A, INPP5B, INTS6L, INTU, IRAK1BP1, ISX, ITGA3, ITGA6, ITGB4, ITPK1, JUN, KALRN, KAZN, KCND3, KCNJ3, KCNJ6, KCNJ8, KCNK5, KCNN4, KCNU1, KCTD15, KIAA0319, KIAA1217, KIAA1328, KIAA1958, KIF5C, KLF10, KLF8, KLHDC10, KLHL1, KLHL35, KLK11, KLK12, KLRG2, KSR2, LANCL3, LAPTM4B, LIMCH1, LONRF1, LOXL1, LOXL2, LRATD1, LRRC34, LRRC37A2, LRRC49, LRRC75A, LRRIQ1, LTA4H, LURAP1L, LUZP2, LYN, LYPD6, LYPD6B, MACIR, MAN1C1, MAN2A1, MAP2, MAP7D3, MAPK4, MAPT, MARK1, MAST4, MATN2, MBNL2, MBOAT1, MCC, MDGA2, MED28, MEIS2, METAP1D, MEX3A, MLLT3, MLLT6, MMP16, MOSPD2, MRO, MRPS25, MRTFB, MSI2, MSX2, MTMR8, MUC2, MXI1, MYO15B, MYRIP, NAALAD2, NAALADL2, NADSYN1, NAIP, NAP1L2, NAP1L3, NAPEPLD, NAV2, NAV3, NBPF15, NCALD, NCAM2, NCOA3, NCOA7, NDFIP1, NDNF, NECTIN3, NEIL2, NETO1, NEU3, NHS, NIPSNAP3B, NKAIN1, NKD2, NKX1-2, NKX6-1, NLGN1, NLN, NMNAT1, NOPCHAP1, NOVA1, NPHP1, NR4A2, NREP, NRP1, NRXN1, NSG2, NT5M, NTN4, NUDT4, OBSCN, ODAM, OR51E1, OSBPL1A, OSBPL6, OSR2, OTULINL, OXCT1, P2RY11, PABPC5, PAG1, PAPSS1, PARD3B, PARP11, PAWR, PBLD, PBX1, PBXIP1, PCDH10, PCDH11X, PCDH12, PCDH17, PCDH18, PCDH7, PCDH9, PCDHA3, PCMTD2, PCNX2, PDE1A, PDGFD, PDLIM3, PDP1, PEG3, PELI2, PER3, PGAP1, PGAP3, PGM2L1, PHF3, PHLDA1, PHLDB2, PIK3IP1, PKD2, PKIA, PKP4, PLA2G4F, PLA2G6, PLAG1, PLAT, PLCE1, PLCH1, PLCL1, PLCL2, PLCXD2, PLD1, PLEKHH1, PLGRKT, PLPPR1, PLXDC2, PLXNA4, PODXL, POGLUT1, POLG2, POLR3GL, POTEI, POTEJ, POU5F1B, PPFIA2, PPP1R21, PREX2, PRICKLE1, PRKCA, PRKCE, PRKD1, PRRT2, PTCH1, PTGER3, PTGFR, PTN, PTPN4, PTPRK, PUS10, PWWP2A, RAB27B, RAB36, RABGAP1L, RAI14, RALB, RAPGEF4, RASAL2, RASSF2, RASSF8, RBFOX2, RCBTB2, RCOR3, REEP1, REEP6, RETREG1, RFX3, RGL1, RGS1, RGS22, RILPL2, RIMS2, RNF144B, ROBO1, ROBO2, RORB, RPAP2, RPLP1, RPS6KA3, RPS6KA5, RTN1, RUNDC3B, RUNX2, RWDD2B, SAMD11, SAMD14, SAMD5, SAXO5, SAYSD1, SCAMP5, SCGB1C1, SECISBP2, SEMA3A, SEMA3D, SEMA6A, SEPSECS, SEPTIN11, SERPINI1, SESN1, SESN3, SETBP1, SETDB2, SFRP4, SGSM1, SGTB, SH3BP5, SH3YL1, SI, SIRT5, SLC16A14, SLC23A2, SLC24A3, SLC24A4, SLC25A27, SLC25A37, SLC26A1, SLC27A6, SLC30A10, SLC30A4, SLC38A9, SLC40A1, SLC6A11, SLCO5A1, SLFN5, SLIT1, SLIT2, SLIT3, SLITRK3, SLITRK4, SLX4IP, SMAD1, SMAD3, SMAD4, SMAD6, SMAD7, SMARCA1, SMIM10L2A, SMKR1, SMURF2, SMYD3, SOBP, SORBS1, SORBS2, SORL1, SOWAHB, SOX2, SOX5, SP110, SPEG, SPIN3, SPINK5, SPON2, SRCIN1, SRRM3, SS18L1, SSBP2, ST3GAL3, STAC, STBD1, STON2, STOX1, STXBP1, SUCNR1, SUMF2, SUPT3H, SYN3, SYTL2, TAF4B, TANK, TARBP1, TBCCD1, TBCK, TBL1Y, TCAIM, TCEANC2, TCP11L2, TDRKH, TEX9, TFB1M, TFR2, TGM4, THNSL1, THSD4, TIA1, TIMP2, TIMP3, TLL2, TMEM229B, TMEM65, TMOD2, TNC, TNFRSF19, TNFSF15, TNIK, TOP6BL, TP53INP1, TPH1, TRABD2B, TRAPPC13, TRAPPC6A, TRERF1, TRIB1, TRIB2, TRIM23, TRIM45, TRIM49, TRIM66, TRPS1, TSNARE1, TSPAN12, TSPAN7, TSPYL2, TTC23L, TTC6, TTLL1, TTLL3, TUBA1A, TUBB8B, TXNIP, UGT8, ULBP1, UNC13A, UNC5B, USP13, USP49, VASH1, VASH2, VEGFB, VSIG10, VSIG10L, VSTM2L, VTCN1, WASF1, WDR31, WDR59, WDR91, WNK3, WNT11, WNT4, WNT5A, ZBBX, ZBTB44, ZC2HC1A, ZC4H2, ZDHHC14, ZDHHC23, ZDHHC3, ZFP90, ZHX3, ZIM3, ZMYND15, ZNF133, ZNF264, ZNF276, ZNF284, ZNF329, ZNF362, ZNF404, ZNF439, ZNF471, ZNF525, ZNF540, ZNF554, ZNF585B, ZNF596, ZNF641, ZNF667, ZNF704, ZNF711, ZNF713, ZNF780B, ZNF793, ZNF81, ZNF852, ZNF860, ZRANB3, ZSCAN18

Column: mmc1.xlsx-Sign_upregulated_genes_Enza-external_gene_name
Genes (743): ABCB11, ABCC5, ABCC9, ABCG1, ABI2, ABTB1, ACACB, ACAD10, ACCS, ACER2, ACOXL, ACSF3, ACTR3B, ACTRT3, ACVR1, ACVR1C, ACYP2, ADAM22, ADAMTS13, ADAMTS3, ADAMTS5, ADAMTSL3, ADARB1, ADAT2, ADCY1, ADCY2, ADGRA3, ADGRB3, ADGRE2, ADGRL2, ADGRV1, ADSS1, AFAP1L2, AGO3, AIDA, AIG1, AJUBA, AK5, AMIGO2, AMTN, AMY2B, ANGEL1, ANK2, ANKMY1, AR, ARHGAP18, ARHGAP24, ARHGAP40, ARHGEF10, ARHGEF28, ARHGEF9, ARRDC4, ASCL1, ASZ1, ATOH1, ATP11A, ATP1B1, ATP8A1, ATP8A2, B3GALT5, BACE1, BAMBI, BASP1, BBS2, BCAM, BCHE, BCKDHB, BCL11B, BICD1, BLOC1S6, BMERB1, BMF, BRAF, BRINP3, BRWD3, BTBD19, C10orf143, C14orf132, C14orf93, C17orf113, C1QTNF3, C1QTNF6, C1QTNF9B, C2orf15, C2orf42, C2orf81, C2orf92, CA10, CA3, CABLES1, CACNA1D, CACNA2D1, CADM1, CALCOCO1, CALD1, CAMK2B, CAPN5, CARD8, CBLB, CBX7, CC2D2A, CCDC171, CCDC180, CCDC183, CCDC28B, CCDC83, CCNG2, CD226, CDH7, CDIN1, CDK18, CDK19, CDON, CEBPG, CEP126, CEP162, CFAP263, CFAP300, CFAP91, CFD, CHAC1, CHD5, CHST1, CLEC2D, CLEC3B, CLIC5, CLMN, CLSTN2, CLUL1, CNTNAP3, COL27A1, COL4A5, COL9A2, COLEC12, COQ8A, COXFA4L3, CPEB4, CPNE7, CPS1, CREB5, CREBZF, CRIM1, CRY1, CSAD, CSMD1, CSN1S1, CTNNBIP1, CTSF, CTSH, CUL4B, CXXC4, CYB5R5, CYFIP2, CYP2J2, CYP4X1, CYP7B1, DAAM1, DACH1, DACH2, DACT3, DCAF5, DCBLD2, DDC, DEAF1, DENND5B, DEPTOR, DET1, DGLUCY, DHRS9, DHX40, DIAPH2, DIRAS2, DISP3, DIXDC1, DKK2, DMD, DNAH5, DNAH6, DNAH8, DOCK10, DOK6, DPP4, DPY19L1, DPY19L2, DRC8, DSC2, DSC3, DSEL, DTD1, DTNA, DTNB, DUXA, EDARADD, EDRF1, EEFSEC, EEPD1, EFNA5, EFNB2, EFNB3, ELAPOR1, ELFN2, ELK3, EML4, EML5, EML6, ENC1, ENOSF1, ENOX1, ENPP5, ENTPD1, ENTPD5, EPB41L4A, EPHA4, EPHA5, EPHB6, EPS8, ERBB4, ERCC6, ERG, ERMP1, ESYT3, ETFB, ETV1, EVL, EYA2, FABP5, FAM117B, FAM161A, FAM171B, FAM184A, FAM216A, FAM227A, FAM229A, FAM234B, FAM241A, FAM47E, FAM78B, FANCL, FAT4, FBN2, FBXL17, FBXL7, FDCSP, FER, FER1L6, FGFR2, FOXN3, FREM1, FRMD3, FRMD6, FRMPD3, FSD1, FSIP2, FSTL3, FUT8, GAB1, GABPB2, GAREM1, GARNL3, GATA2, GBE1, GDNF, GGT7, GLCCI1, GLCE, GLI3, GNG13, GNPTAB, GOLGA8A, GOLGA8B, GOLIM4, GPC3, GPC6, GPR160, GPR173, GPR63, GRAMD2B, GRB10, GRB14, GREB1L, GRIA3, GRIK2, GRIN3A, GTF2IRD2, GUCY1A2, GUF1, GXYLT2, HADH, HAGHL, HEBP1, HEPACAM2, HERC5, HEXD, HLF, HMGCLL1, HOXD4, HPSE, HSPBAP1, ID2, IFT80, IGFBP2, IGFBP5, IGIP, IGSF3, IL17RD, IL1RAP, IMMP2L, ING4, INPP4A, INPP5B, INTS6L, INTU, IRAK1BP1, ISX, ITGA3, ITGA6, ITGB4, ITPK1, JUN, KALRN, KAZN, KCND3, KCNJ3, KCNJ6, KCNJ8, KCNK5, KCNN4, KCNU1, KCTD15, KIAA0319, KIAA1217, KIAA1328, KIAA1958, KIF5C, KLF10, KLF8, KLHDC10, KLHL1, KLHL35, KLK11, KLK12, KLRG2, KSR2, LANCL3, LAPTM4B, LIMCH1, LONRF1, LOXL1, LOXL2, LRATD1, LRRC34, LRRC37A2, LRRC49, LRRC75A, LRRIQ1, LTA4H, LURAP1L, LUZP2, LYN, LYPD6, LYPD6B, MACIR, MAN1C1, MAN2A1, MAP2, MAP7D3, MAPK4, MAPT, MARK1, MAST4, MATN2, MBNL2, MBOAT1, MCC, MDGA2, MED28, MEIS2, METAP1D, MEX3A, MLLT3, MLLT6, MMP16, MOSPD2, MRO, MRPS25, MRTFB, MSI2, MSX2, MTMR8, MUC2, MXI1, MYO15B, MYRIP, NAALAD2, NAALADL2, NADSYN1, NAIP, NAP1L2, NAP1L3, NAPEPLD, NAV2, NAV3, NBPF15, NCALD, NCAM2, NCOA3, NCOA7, NDFIP1, NDNF, NECTIN3, NEIL2, NETO1, NEU3, NHS, NIPSNAP3B, NKAIN1, NKD2, NKX1-2, NKX6-1, NLGN1, NLN, NMNAT1, NOPCHAP1, NOVA1, NPHP1, NR4A2, NREP, NRP1, NRXN1, NSG2, NT5M, NTN4, NUDT4, OBSCN, ODAM, OR51E1, OSBPL1A, OSBPL6, OSR2, OTULINL, OXCT1, P2RY11, PABPC5, PAG1, PAPSS1, PARD3B, PARP11, PAWR, PBLD, PBX1, PBXIP1, PCDH10, PCDH11X, PCDH12, PCDH17, PCDH18, PCDH7, PCDH9, PCDHA3, PCMTD2, PCNX2, PDE1A, PDGFD, PDLIM3, PDP1, PEG3, PELI2, PER3, PGAP1, PGAP3, PGM2L1, PHF3, PHLDA1, PHLDB2, PIK3IP1, PKD2, PKIA, PKP4, PLA2G4F, PLA2G6, PLAG1, PLAT, PLCE1, PLCH1, PLCL1, PLCL2, PLCXD2, PLD1, PLEKHH1, PLGRKT, PLPPR1, PLXDC2, PLXNA4, PODXL, POGLUT1, POLG2, POLR3GL, POTEI, POTEJ, POU5F1B, PPFIA2, PPP1R21, PREX2, PRICKLE1, PRKCA, PRKCE, PRKD1, PRRT2, PTCH1, PTGER3, PTGFR, PTN, PTPN4, PTPRK, PUS10, PWWP2A, RAB27B, RAB36, RABGAP1L, RAI14, RALB, RAPGEF4, RASAL2, RASSF2, RASSF8, RBFOX2, RCBTB2, RCOR3, REEP1, REEP6, RETREG1, RFX3, RGL1, RGS1, RGS22, RILPL2, RIMS2, RNF144B, ROBO1, ROBO2, RORB, RPAP2, RPLP1, RPS6KA3, RPS6KA5, RTN1, RUNDC3B, RUNX2, RWDD2B, SAMD11, SAMD14, SAMD5, SAXO5, SAYSD1, SCAMP5, SCGB1C1, SECISBP2, SEMA3A, SEMA3D, SEMA6A, SEPSECS, SEPTIN11, SERPINI1, SESN1, SESN3, SETBP1, SETDB2, SFRP4, SGSM1, SGTB, SH3BP5, SH3YL1, SI, SIRT5, SLC16A14, SLC23A2, SLC24A3, SLC24A4, SLC25A27, SLC25A37, SLC26A1, SLC27A6, SLC30A10, SLC30A4, SLC38A9, SLC40A1, SLC6A11, SLCO5A1, SLFN5, SLIT1, SLIT2, SLIT3, SLITRK3, SLITRK4, SLX4IP, SMAD1, SMAD3, SMAD4, SMAD6, SMAD7, SMARCA1, SMIM10L2A, SMKR1, SMURF2, SMYD3, SOBP, SORBS1, SORBS2, SORL1, SOWAHB, SOX2, SOX5, SP110, SPEG, SPIN3, SPINK5, SPON2, SRCIN1, SRRM3, SS18L1, SSBP2, ST3GAL3, STAC, STBD1, STON2, STOX1, STXBP1, SUCNR1, SUMF2, SUPT3H, SYN3, SYTL2, TAF4B, TANK, TARBP1, TAS2R14, TBCCD1, TBCK, TBL1Y, TCAIM, TCEANC2, TCP11L2, TDRKH, TEX9, TFB1M, TFR2, TGM4, THNSL1, THSD4, TIA1, TIMP2, TIMP3, TLL2, TMEM229B, TMEM65, TMOD2, TNC, TNFRSF19, TNFSF15, TNIK, TOP6BL, TP53INP1, TPH1, TRABD2B, TRAPPC13, TRAPPC6A, TRERF1, TRIB1, TRIB2, TRIM23, TRIM45, TRIM49, TRIM66, TRPS1, TSNARE1, TSPAN12, TSPAN7, TSPYL2, TTC23L, TTC6, TTLL1, TTLL3, TUBA1A, TUBB8B, TXNIP, UGT8, ULBP1, UNC13A, UNC5B, USP13, USP49, VASH1, VASH2, VEGFB, VSIG10, VSIG10L, VSTM2L, VTCN1, WASF1, WDR31, WDR59, WDR91, WNK3, WNT11, WNT4, WNT5A, ZBBX, ZBTB44, ZC2HC1A, ZC4H2, ZDHHC14, ZDHHC23, ZDHHC3, ZFP90, ZHX3, ZIM3, ZMYND15, ZNF133, ZNF264, ZNF276, ZNF284, ZNF329, ZNF362, ZNF404, ZNF439, ZNF471, ZNF525, ZNF540, ZNF554, ZNF585B, ZNF596, ZNF641, ZNF667, ZNF704, ZNF711, ZNF713, ZNF780B, ZNF793, ZNF81, ZNF852, ZNF860, ZRANB3, ZSCAN18
